Paper: PMC12502422
Source: Rummagene, which extracts columns of genes from supplementary tables. Genes are given as human symbols even where the study used another organism, and not in the table's order.

Column: 13058_2025_Article_2133.nxml-Table_4-Genes
Genes (6): CDC73 CDK12 CSMD3 ERBB2 FANCL OR6F1
